Paper: PMC11304091
Gene lists read by software from the paper's tables and supplementary files (Rummagene). Names were converted to human gene symbols, whatever the organism studied; row order is not kept.

Column: aoj-09-23.nxml-Table_3-Target_gene
Genes (6): FOS IFNG JUN MMP3 NFKBIA SPP1
